Paper: PMC10850781
Gene lists read by software from the paper's tables and supplementary files (Rummagene). Names were converted to human gene symbols, whatever the organism studied; row order is not kept.

Column: mmc1.docx-0-gene
Genes (210): BAZ2B, ASB11, DCUN1D2, ASB9, TRIM25, PRICKLE1, PHF20, RAB40C, CBLB, DCUN1D3, HR, FSD1L, CBL, RNF125, TRIM28, TRIM29, ASB2, PPIL2, BRAP, RNF17, RNF139, LPXN, CXXC1, UNK, TRIM46, BAHD1, FBXO45, FBXO15, RNF5, VPS8, TRIM10, CGRRF1, TRIM75, DCUN1D5, PEX2, FBXO32, NSD2, RNF122, CDC34, PHF12, RNF183, TRIM62, SOCS4, CAND1, FBXW7, RNF167, FBXO8, RUFY1, ZNF592, RNFT2, TRIM26, ZNRF3, PRICKLE3, TRIM54, MAP3K1, BARD1, RNF216, RNF43, PHF1, MDM2, FBXW11, ANAPC11, RNF157, KDM1B, TRAF7, PCGF2, FBXL8, PHRF1, ZNF547, BFAR, TRIM14, ZFAND5, RC3H2, FBXW8, PHF10, TRAF5, BRPF3, RNF7, MTF2, CHD4, TRAF6, CHFR, MEX3C, TRIM15, PATZ1, FBXO43, PHF14, PDC, KDM2A, RNF14, PHF23, TRIML1, JADE1, INTS12, PML, AMFR, FBXL20, RCHY1, PHF19, RNF112, SYVN1, JADE3, VPS11, ZFAND6, MID2, TRIM65, PHF13, PJA2, RNF113A, TRIM41, CCNF, RSF1, MARCHF2, FBXL6, RFWD3, RAB40B, TRIM8, DPF2, FBXL3, LGR6, BIRC7, RNF103, OIT3, KDM5B, KDM7A, FBXL22, ZSWIM2, SOCS2, RNF207, CISH, MEFV, TRIM55, PHF6, MIB2, MGRN1, TRIM38, CCL20, VPS41, PRPF19, BIRC3, PEX10, PHF20L1, CBLC, ARK2C, CALCOCO2, RNF220, SOCS7, PHF8, THNSL2, MKRN2, BRPF1, RNF25, FBXO38, RNF38, MID1, TRIM24, SOCS5, TRIM5, ASB5, RNF41, MDM4, AKTIP, ASB3, RLIM, DCUN1D4, FBXO7, TRIM22, KDM5D, TRIM56, JADE2, RNF10, FBXL12, RAB40AL, TRAIP, RFFL, DPF1, MARCHF8, AEBP1, RNF113B, TRIM58, FBXL2, WDR24, SOCS1, BIRC6, TRIM33, ZMYND11, FBXL17, HRC, RAB40A, FBXO11, NSD3, SH3RF2, TRIM40, TNFAIP3, MNAT1, TRAF4, MLLT10, KDM2B, SCEL, SH3RF1, MARCHF6, NOAZFP, TRAF3, MEX3D, RNF180, MYCBP2, PDZRN3, PRICKLE4, TRIM59, FBH1
